Source: Rummagene, which extracts columns of genes from supplementary tables. Genes are given as human symbols even where the study used another organism, and not in the table's order.

Genes (413): PPP2R1A PIAS4 SLC19A2 PTPA SCAP SLC25A44 PRPF31 SLC27A3 SMG5 NHERF2 RFX4 SERTAD3 PEX26 RTKN SKI PRKAB1 PODXL2 PDK2 RNF180 SGSM3 PHKA2 PFKFB4 PKM PHF1 PROKR2 RRAS RNF24 RASSF7 RUNDC1 RRAGC ROM1 SMARCD2 PHF13 LZTS3 SAT2 RAPGEFL1 PPP1R3F SMARCD3 PPARGC1B PTP4A2 PLEKHO2 RING1 PLEKHA4 PIP4K2C SCAMP3 PCYOX1L SKIC2 SLC22A17 PGAP3 SMUG1 SLC12A9 RTN4R SMO SDF4 RIN1 PTMA PLXNA3 PLAGL2 SIN3B PVR PRKAR1B PRKRIP1 SLC44A2 SBF1 PRDM15 SARM1 RAPGEF1 PNRC2 SEC24C PLEKHF1 RGS14 PIGZ PTGES PPP1R14A SAMD14 REG4 SEMA6C CAVIN1 SCARB1 PER1 PISD SNF8 RBM10 SFXN3 POMT2 RHOB SLC3A2 RNF40 SMTN PMM2 RAI1 PDLIM1 ELMOD3 RAB4B PRKCZ PRELP RNF10 SAP30BP SFSWAP PKP1 SLC41A1 SLC14A2 PDZD4 PPP2R3B PDE4DIP RBM5 PRDX2 PPAN RXRA PMM1 POLD1 RBPMS PHKG1 RFNG PFKM PYGM SARS2 RBM33 RASSF1 PPRC1 SERGEF RARA ERI3 SLC25A28 PHF12 PHKG2 PLEKHH3 SLC35F1 RASL11B PRRG2 PIGU RPP21 PWP2 RNF183 S100A13 PROCA1 HACD4 PRPF3 PROM2 SAFB SETDB1 RAB24 SH3BP5L POU2F1 PPP2R5C PLAU SLC25A6 GATD1 SLC25A22 PRAF2 PCNX2 S100A6 RAB11FIP5 SCUBE2 PEX16 SLC7A1 SCRN2 PCGF2 SLC25A20 CLASRP PHF19 SMARCC2 P3H4 PFKFB3 PRMT7 PKN3 RAB15 RFX3 SLC35E1 QTRT1 RAB3IL1 RPL7A PTCD1 RUSC1 PMPCA PTDSS2 PIP5K1C SF3A2 PLCG1 RAX2 PCDHGB5 PPP1R10 SND1 PEX11A PLP1 SLC18A1 PDE2A ADCY10 PDE6G PDE6A R3HDM2 PELI3 RPS19 RHOT2 REXO1 RNF6 RAB11FIP3 RDH13 PRMT2 SLC35B2 S100A10 SBNO2 PCYT1A SLC5A8 SF1 RAD54L2 SCFD2 SIPA1L3 PRRT2 SDC1 SH3BGR NHERF1 PRKG1 PNPLA7 PPBP PITPNC1 PEMT SELENOM PYGO2 SAMD4B RAD9A RAB40C RARRES2 RABAC1 PIGQ POLD2 RNPEP PHYHD1 RAPGEF3 SAMD4A SDHA SMPD1 SLC9A1 SCAF4 PLXNA1 PURG RANBP10 REXO4 CYTH3 SLC8B1 RFX1 PRICKLE1 PPP6R1 SHMT2 RNPS1 RELB ACCS PIK3C2B SCML2 SH3GLB2 RCOR2 SAMD11 POLG SMN1 PTPRJ SUGP2 RBM6 PLEKHM1 POLDIP3 SMARCA5 SELENOO RUSC2 PEX5 PLPP7 PTPN1 PRSS36 SH2B1 RAB43 PPP1R15A PPP1R12C RIPK4 SCARA3 SLC27A1 PIP4K2B PGLYRP4 PFKL SNCB PPM1B SLC9A8 PI4KB SERTAD1 SLC25A39 RNF150 SNAPC2 PLAC9 RAMP3 RETNLB SCNN1A SCNN1D POLR1C SLC35A2 KMT5A SAC3D1 PDE6C SNX33 SMG7 SLITRK2 POMT1 RXRB SMAD3 PUS1 SLC25A34 PEX11B RNF122 SIX1 RECQL5 SCARA5 RABEP2 RPS6KA2 PXN ROR2 PTGER3 SMURF2 PRCC RIC8A SLC10A3 PLEC SERPINA1 PSMC4 RUFY4 RMND5B SLC6A8 PNPLA2 SLC38A5 RAMP2 PHLDB1 POLM RGMA RBM14 PRKAG1 PPP6R2 PYGB SF3B3 PLEKHG4 ROBO3 RPAP1 SLC7A5 RPUSD4 SLC43A1 POLR2A SERPINA12 SLC15A4 IPCEF1 PHPT1 PRR14 SHC1 MED15 SERPINB6 PDPR PIM3 PITX1 POLR2H SEZ6L2 RPRML SLC2A4RG SNAI1 PRG2 PILRB RAB8B PMS2 SLC25A38 RHBDF1 SIX5 PPP2R3A SIRPD PFKP PROCR PLOD3 POU6F1 PPP1R13L PPP1R16A PPT2 PIGX SGTA RNF44 SETD1A PLXNB1 SAFB2 SEMA3F RHBDD3 PDLIM3 RDH5 PPME1 RPS28 SLC2A8 RABGAP1 SLC66A2 RELA SEMA4C PPIE SERPINA3 PPFIA3 RASD1 RNF123 RAD17 PI4KA PLEKHG3 PRPF19 SMCP POLE RHOBTB1 SAMD1 SGSH PSKH1 PELP1 PODN RGL2 SLC41A3 SLC29A2 SEMA4F PLEKHA7 PDXK PCSK7
Column: 41467_2020_18817_MOESM3_ESM.xlsx-L2_turquoise-Unnamed_6
Caption: gene modules, each consisting of highly correlated module membership genes, were identified (Supplementary Data **1**)  Supplementary Data 1

Genes (417): TEKT1 TSPYL2 LDAF1 SUN2 TMEM175 FAM156A TSPAN14 WHR1 TUBB4B TMEM185A UBAC1 TP53INP2 UBE3B TCHP TUBB2B ZNF500 STAT5A TOM1 SOX8 ZNF581 ZP3 WDR24 CCN5 ZNF653 ZHX3 TSHZ2 VAV2 ZNF146 UBXN2A USP49 ST3GAL1 VPS52 TRIM4 TUBG2 TNKS2 SRM ZNF600 SPSB3 TAF13 SURF2 VTI1A ZNF705A SUSD2 UBXN10 SULT1E1 SUPT6H TGFBRAP1 LMF2 WWOX ZNF14 ZNF551 STAT6 TCTA YY1AP1 ZNF133 ANO1 MED16 TRIM56 SPHK2 UNKL TNFRSF1A TLE2 TMEM80 ZNF444 URM1 TTLL4 ZNF416 UPP1 ZNF93 VPS37B ZNF585A UBOX5 TULP3 STOML1 ZNF641 STK35 SORL1 NELFCD TMEM79 ZNF514 SYVN1 TRPM4 ZCCHC3 TACC2 SPRYD3 TIMP4 WDR89 TRMT1 TAOK2 TNFRSF4 ORAI3 TNPO2 TOLLIP TOP3B TMEM65 ZNF335 STX18 ZDHHC1 TIMM22 ZNF213 TBC1D13 WDR25 SQSTM1 ZNF638 UBE2O TMEM115 TTLL13 TMEM42 VPS18 VN1R5 TCF25 TDO2 SNRPA THADA ZHX2 UBE2G2 ZC3HC1 WWTR1 TUBA4A ZFYVE1 USP20 USP36 SNTA1 WDR13 ZNF692 ZBTB47 WWC3 TJAP1 ZBTB4 YIPF2 SOX13 ZNF263 ZNF784 ZNF688 ZNF276 ZMYND10 SNX21 SORBS2 ZGPAT ST6GALNAC6 ZNF385A TSPYL6 VARS2 ZNF398 SRC TEF TIMM13 VPS37C ZNF580 STMN3 ZNF671 TRIO SULF2 ZNF79 ST3GAL4 ZMIZ2 STARD3 TMCC1 ZYG11B VMO1 TMEM120A TYK2 YIPF3 TRIM26 TMEM9 ZNF428 TTLL3 STC2 TULP2 WASF2 ZNF358 SNPH ZBTB46 ZER1 STX5 TSPAN1 ST7 VN1R4 TUT1 DCAF4 UBTD1 TNIP2 ZNF283 TSC22D4 ZNF385D ZDHHC7 RCC1L TBX10 XPO5 TKT SSTR2 DPH7 ZMAT4 TFAP2C TMEM129 SYDE1 ADAMTSL4 TRIM28 SSH3 ZBTB48 ZBTB40 TCP11L1 YRDC VSIG2 TRIM73 TAL1 TBCB PMEPA1 VPS13B TNFSF15 ZBTB7A TRAPPC6A TNS4 VAMP1 TRAF1 TMEM101 TEAD4 USP11 ZNF624 TRIB3 UBA1 TTC21A TMEM86B TSC22D3 ZBED3 TSPAN18 TRAF2 TIE1 TRIM41 TMEM143 TMED1 TLE6 ZNF223 TSPAN17 TM9SF1 TMPRSS9 TPI1 ZBTB16 TMEM207 SORCS2 ZNF180 SPSB1 STAC3 TPM2 ZNF8 ARHGAP33 TRIM43 TMBIM1 VPS72 THY1 VENTX VKORC1 ZNF408 ZNF266 TRAF3IP2 ZNF503 ZNF589 ZNF746 UBE2E3 TRAM2 STAT2 XRCC1 ZNF609 TUFT1 SPATA13 TSPAN4 SYNGR1 ZNF787 SULT1C2 TNS1 ZBTB3 ZNF324 STK40 ZNF69 ZC3H12A TRIP10 TMEM39B THAP1 USP5 SORBS3 TBC1D2 TMEM50B TCEA2 TIMM17B ZNF658 TSSC4 TELO2 FASTKD4 VAPB ZC3H3 SRPRA SPIN1 UNG TP53I13 ZNF763 TBC1D17 ZDHHC9 STOML2 HAUS7 ZNF513 ZNF446 ZNF583 WDR59 USP2 SUPT3H WDR6 ZSWIM1 TTC17 UXT VPS39 SRGAP1 SREBF2 WFS1 ZBTB45 TARBP2 XAB2 WDR55 ZNF219 SPG7 TTC16 TRIM11 TMEM38A TNFRSF6B UAP1L1 TBC1D22A XPA SUDS3 ZDHHC8 UCN TAF6L ZNF337 STIM1 TSKU UBE2M TBX22 ZNF773 SUPT5H WDR82 TIMP2 KMT5C TBL1X SPATA20 ZBTB22 TFIP11 ARFGAP2 TIGIT TRABD STK32B TREML2 SOX2 ZZEF1 TBKBP1 TMEM138 DNAJC30 SPTAN1 MED22 WDR46 SPRR1A ZNF112 STRN UCK1 TYRO3 WDR5 UBE2D2 ZBTB49 SYNJ2BP ZSWIM4 NTRK1 UNC119 ZNF646 TMEM186 TRUB2 IGFLR1 ZNF672 THBS3 ZNF786 TREX1 TPCN2 PAN2 TNK2 TMUB1 TRIM8 TRPV4 TNFAIP2 DCAF8 TLCD5 TBC1D10A THAP3 ZNF76 TDRD1 STK36 SHISA4 TIMP1 STK25 ANO7 ZNF768 CAPN15 ZNF419 ZNF526 STAT3 ZNF691 TAAR2 SPN ZC3H10 TM9SF4 TFPT ZNF226 UBXN6 ZBTB17 UCKL1 WNT5B TXLNA TRIM47 TLE1 TBX1 ULK1 UBAP2
Column: 41467_2020_18817_MOESM3_ESM.xlsx-L2_turquoise-Unnamed_7
Caption: gene modules, each consisting of highly correlated module membership genes, were identified (Supplementary Data **1**)  Supplementary Data 1

Genes (375): H2AC20 PEBP1 NDUFA1 RPN2 SLC9D1 THRA RPL22 RPS27A RCAN1 SEC61G SERPINH1 DNAJB11 HSP90B1 TNS3 JAM3 SELENOS HSPE1 GNB1 CXXC5 TMEM59 MORF4L1 MXRA5 COMMD3 SNORC CIAO2A MRPL17 SETD3 RAB5A NDUFB5 P3H2 DCN HNRNPM ATP5F1B TXNIP CAP1 ANTXR1 PTH1R PPP1R3C REXO2 SRPRB ITGAV PGM1 CDH2 MATR3 RPS6 TGFB3 PGRMC1 PLOD2 CDK2AP1 GNAS MYO10 B2M KRT10 YWHAB COLEC12 GABARAPL2 C1S CAMLG FOS SPATS2L SRSF6 SEC11A DDX1 PPT1 EIF3L SDC4 PRDX4 SPCS1 RBFOX2 ATP5F1E ATP5PD FGFBP2 GLUD1 VIM G3BP1 UAP1 TMX1 COX6C STK38 ATP6AP2 RPS23 ATP5F1A CALU ARL6IP5 DAZAP2 HNRNPA2B1 HSPA9 CCNI EIF1 IBSP BAMBI PJA2 ATP6V1A RPS8 FNDC1 MGP PAPSS2 RPL36AL TSC22D1 RPS15A IFNGR2 ZFP36 PSME4 RPL6 NPC2 DAD1 TMEM47 MRPS6 TFRC BCL6 EEF1A1 H2AZ1 CCN1 ARPC3 MIA SERPINE2 THBS1 AUTS2 SPARC YWHAH RPL15 HIGD1A LAPTM4B GTF3A THBS2 SNRPG TOMM7 PPP1CC GSPT1 RPS10 CREB3L2 DYNLL1 NFKBIZ ABI3BP RPL7 EPRS1 SPINT2 RPS16 SF3B2 MMP9 RBM25 BTG1 SCD CDKN1A SULF1 KLF9 SLC38A2 FNDC3B TM4SF1 FERMT2 NSA2 LUM SPCS2 ANXA1 CKAP4 PABPC1 MGST3 ZMIZ1 ATP5MG SLC20A1 TMCO1 FKBP11 CALM2 LEPROT CFH SMOC2 PIM1 SELENOP GNL2 OSTC NDUFV2 CAPN6 CD63 PAPSS1 EGR1 CDH11 SOD1 MRFAP1 DNAJA1 TPST1 TUG1 BHLHE40 FSTL1 ARPC5 TUBA1B SNX3 RPN1 TNC POMP YBX3 ARF4 ITM2B ZFAND5 CPE FAP RARS1 COX7A2 MARCKS ERH ARHGAP21 TPM3 RTN4 IL13RA1 COL9A2 HSP90AA1 KDELR3 H3-3B SAT1 PMP22 SPP1 SLC39A14 HEXB LASP1 CAB39 TMEM43 CCPG1 PDGFRL TXNDC17 CADM1 TNFRSF21 DARS1 PCBP2 SCPEP1 RPS25 HINT1 HSPA8 FST OLFML2B NCKAP1 PLOD1 SGK1 TXN TCEA3 RPL30 RPS27L PCOLCE2 RPS24 SCRG1 ZNF395 ZRANB2 STOM CD9 RPL9 TRAM1 PAM SARAF OXR1 TMED3 PROS1 TMEM87A DAP NRP1 FAM180A DDIT4 RAB7A PARK7 CETN2 LDHA ATXN2 TACC1 TMA7 ARPC2 CNN3 CCN2 SLPI GDI2 MLEC NCOA4 LAMC1 DUSP1 MATN2 WWP2 SRSF9 GLG1 ESD TPT1 YWHAZ ANGPTL2 TTC3 HSBP1 DDX17 COBLL1 RHOA OLFML3 RAB31 PPIC COX7C KCTD12 CYP1B1 MDH1 MANF ANXA5 VDAC2 MAT2A ANAPC5 RPS4X ID2 CYBRD1 BGN PGK1 GABARAPL1 PSMC1 GALNT11 RPS29 HTRA1 RAB10 PTTG1IP RPS20 BCAT1 ARCN1 RPL35A P4HA1 PSMB1 NDUFA12 TIPARP RPL11 SRGN FGFR3 CRISPLD2 LITAF BNIP3 SCARB2 GNS RPL12 HAPLN1 YWHAQ ATP5PO TCEAL4 ITGB1 SLC30A7 DPYSL2 NDUFS4 FOSB SAE1 OGA AHNAK PDIA4 ERRFI1 COXFA4 MPZL2 H2BC12 RPL39 SRPX RPL5 ARL6IP1 TMBIM6 ASPN RCN2 DDX5 COX7A1 MAFB LPP SOX9 CTHRC1 RPL4 VCAN PPP2CA DAB2 RAPH1 TOMM20 TSPAN3 EPB41L3 VGLL4 SURF4 COL1A2 SF3B6 RRAGA SSPN FMOD RPL31 SPRED1 ETS1 CHSY1 CXCL14 CLEC11A
Column: 41467_2020_18817_MOESM3_ESM.xlsx-L3_gray-L3_gray_module_gene_list
Caption: gene modules, each consisting of highly correlated module membership genes, were identified (Supplementary Data **1**)  Supplementary Data 1

Genes (378): CMTM6 NARS1 COPS5 NCSTN RPA3 CNBP RDH11 ARMCX2 WWP1 VAMP7 RXYLT1 IQSEC1 ZSCAN18 GNPTG LRIG3 SUZ12 AP3S1 CHST15 CCT8 ACBD3 SFT2D1 LOXL3 GLCE STK4 SNX5 PLS3 ASCC1 SET UQCRFS1 SBDS ZNF622 SKAP2 RFTN2 CNIH4 ILF2 ATP5ME GADD45A PYGL MRPL15 ELP2 CYP26B1 DDIT3 OGT ANAPC13 TXNDC12 HSPA5 MORF4L2 CERS6 TSPAN13 SGCE TRIB1 TGFBR3 ALKBH5 AMD1 ACAT1 PGRMC2 SF3B1 DENND5A UNC50 LAPTM4A MRPL36 SSR1 GBP2 RGS2 WDFY1 SIPA1L1 SERTAD2 DDX47 TSPYL1 CMPK1 COX6A1 TMEM14B BUD23 EIF2AK2 GNPDA1 ZFP91 COX7A2L BOD1 PARP1 CDK6 DYNC1LI2 TERF2IP NDN KAT6A ARHGEF6 GOT2 POSTN ATP6V1D SDC2 RNF144A IFNGR1 GRAMD2B NOP58 GOLM2 ENY2 COPZ1 PSMG2 XRCC5 BNIP3L KDM5B LPAR4 XBP1 RSPRY1 ODC1 ANG DHRS7 ZMYM6 LAMA4 SUMF1 COX17 PRDX3 TCF4 SLC35A5 BUD31 ZNF148 TMEM14C ASNS LEF1 KCTD5 SOX4 CCDC14 UBE2E2 ARL2BP DYNLT1 OSBPL9 PTPRM ZFYVE21 NPTX2 SCFD1 TOMM34 TM9SF2 SUMO3 GLTP SEC11C YAP1 EIF3M CKLF SLC17A5 CCT2 PRRC1 MRPL22 ATP8B2 EML4 CTNNA1 DNAJB9 PSMA7 NDUFA2 FHL1 PRKCA POGLUT1 NKTR DNAJA3 GLS CCNY TSPAN6 SNAI2 LTA4H GTF2A2 YPEL5 CPNE3 UBE2Q2 NDUFAB1 AKR1C3 LOX LMO4 UBE2V2 CEMIP PTPN11 SPECC1L DDX24 MAMDC2 DENR PLPBP RAB3GAP1 VDAC3 FRZB RALB ZBTB20 PAFAH1B1 PRPSAP1 ATP5PF RCOR3 SERTAD4 POLR1D CRLS1 SSBP1 HACD3 RBM22 TOP2B LAMB1 DNAJA2 COPB2 PCMT1 SKIC8 MAPRE1 HDAC1 SLC11A2 COQ10B COPS7A SH2B3 POLR3GL LSM5 HSPH1 BAG3 IFI44 SH3BGRL COL8A2 MCEE CDR2 MACF1 CLNS1A PDIA5 STX16 MRPL51 MYC VAMP3 DECR1 ACTR3 SNRPF CSRP2 SNRPB2 SRSF2 TCEAL9 AP1S2 ADIPOR1 PRDX6 EIF4EBP2 H1-2 PPP1CB DUSP12 ZNF521 SARNP GTF2H5 RNF149 XPNPEP1 FEM1C SKP1 RRM1 YY1 RNF115 TSPAN31 SLC30A9 CALR TSLIG3A KPNB1 HNRNPA0 CREG1 NFKB1 PTBP3 GPC4 ARFGAP3 TGOLN2 ZNF512 BTG2 RAB28 PCSK5 AK3 PACSIN2 GOLPH3 PELI1 NFE2L1 MPC2 PPFIBP2 WDR75 STAT1 RAB11A RAI14 OSBP MAT2B GLRX TMEM45A ACVR1 CNPY2 PSMC2 MRPL13 FAF2 RNMT ST13 CD55 PSMA3 EDF1 DIO2 YIPF6 LAMP2 COPB1 OAZ2 NTRK2 GNL3 BLVRA ATP1A1 PPP3R1 NR4A2 NFIL3 EPHA3 CRKL COX7B EHBP1 PDHB PITPNB SNX10 RAB13 NKX3-2 CAV1 HACD2 OSTF1 ADI1 PDGFRA EFCAB14 PHF21A CLINT1 MYO1D POGLUT3 UGDH GOLGA7 LARP1 ATP5MF TGFBR2 S1PR3 VPS29 FAM8A1 ATP6V0E1 LSM3 RBPJ ARID5B DUSP14 ANTXR2 ASAP2 GPX7 LSM14A TMEM9B SVBP CYB5A COPA PSMA5 MAPRE2 STT3A ARL1 PTK2 SLFN11 MED10 PLPP1 POLE3 PCNP PHTF2 ATP1B3 NAP1L4 SGPP1 MMGT1 CCND2 GAS1 CHMP1B SINHCAF MSH6 LDHB EDNRA TMEM60 ACAD11 TRAPPC2L TCEAL8 MFSD1 ID1 LDB2 CEMIP2 MAP1LC3B ZNF83 EMC4 LACTB TMED7 PTGES3 BTG3 HSD17B12 TMEM41B ZMAT3 SLC14A1 CEBPZ GMFG HEBP2 RAP2A
Column: 41467_2020_18817_MOESM3_ESM.xlsx-L3_gray-Unnamed_1
Caption: gene modules, each consisting of highly correlated module membership genes, were identified (Supplementary Data **1**)  Supplementary Data 1

Genes (379): DIMT1 GNPTAB TRIM44 DHX32 IFT20 EPB41L2 HMGB2 LRRFIP2 BGLAP RBMX CCP110 MYLIP PDCD5 POGK TOR1A PBX3 SEC61B CLDN12 SLC25A3 LANCL1 GTF2F2 BCL2L2 HSD17B4 MAP3K4 CBX1 CPQ SHTN1 ZC3H7A PDGFC HNMT EFNB2 TP53INP1 PID1 MRPS33 ZNHIT3 PSMD10 WRNIP1 UTP6 MICU2 SLIT2 IMMT RAB3GAP2 LRP11 CDK19 NDUFA6 CX3CL1 MTHFD1L RBSN H2AC18 UFC1 TXNDC5 XPO1 SNRPA1 JADE2 KAZALD1 HS3ST3A1 TSG101 DEGS1 FLRT2 HIBADH SAR1B KBTBD2 OCIAD2 HNRNPR FOXO3 ANKRD36B TPRG1L DNAJC7 TMX2 PSMC6 PDCD6IP LRRC15 SFRP1 KAT2B DYNLT3 SLC35A1 TSPAN7 TUT7 CHPT1 TRA2B DYNC1I1 PRC1 GORASP2 MCTS1 ALDH7A1 VEZT LYN BRIX1 TCP1 M6PR SRSF7 NIFK DOCK11 DAAM2 CDK14 HMGCR CAV2 ZFR EBPL TENT2 LTV1 PCID2 HMGCS1 RAB9A GTPBP4 STC1 PSMD14 MED1 CPD VPS35 AZIN1 NGRN RPF2 DCTN6 TMEM106C FAM120A BTF3L4 PSMD8 SPRY2 PDHA1 ADIPOR2 SUCLG2 GOLGA2 RSRC2 NOL7 RBBP7 C2CD5 AP3B1 SNX19 MRPL18 PRKAB2 PREPL GLT8D2 TMEM126A ZNF664 CDK7 UBQLN1 IFI44L PCYOX1 LPL DKC1 DDX42 COG6 RALA DPM1 FAM89A GFPT1 EIF2AK1 LIMA1 BICD2 SOCS3 TARS1 GRSF1 TRAK2 MRPL1 VEZF1 MLH1 UBL3 SSB PPP2R2A UBQLN2 CFDP1 EIF1B PLXDC2 ERCC5 PUS7 MAP1B CYYR1 MAN2A1 ISCU KDM1A MTCP1 MTDH VDAC1 PUM1 DDAH1 FH MRPS17 BUB3 PRICKLE2 GAPVD1 PAPOLA SLC35B1 DCAF12 RABGGTB ST13 STRAP TNFRSF10B NIF3L1 DNAJC15 PRUNE2 GCNT1 INSIG2 TFG PRKRA ARHGEF3 UQCRC2 CD46 HSD17B11 SRP54 EIF4H BCOR RARS2 MAPK6 CAPZA2 CDC50A PSMD7 LYSMD2 PLSCR4 ATP1B1 YPEL2 RP9 SMARCC1 KIDINS220 NDUFAF2 DNASE2 ZCCHC9 IGBP1 JAM2 POFUT1 SATB2 NUP205 FCHSD2 RPS6KB1 MORC4 SAR1A EXOSC3 RASGRP3 MED6 LYRM1 ZC3HAV1 ELF1 EBF3 ADARB1 NDFIP2 DYNC1I2 STAMBP ENPEP CORO1C LPIN1 MKLN1 PSMA1 NAE1 PLEKHA1 KCTD10 PNN SPEN TNFSF10 ALDH2 YES1 MBD4 NT5C2 CHURC1 NFE2L2 CHMP2B BZW2 GNE CTBS COPS3 BMS1 NRDC WASHC3 DAG1 MKRN1 DIS3L ATP5IF1 RAB1A PPP4R3B FKBP5 SHISA2 IQGAP1 APLP2 SUPT16H TIMM23 CTNNB1 PRPS1 RNF114 CLN5 HMGN4 OXSR1 RAB2B SERF1B KLF4 RAB5B KLHDC2 MRPL32 PCM1 FAM32A TRRAP ALG5 HPRT1 FYB1 FRG1 THOC7 DDX21 ABCA1 ANO6 CGNL1 PPP3CB EIF4A3 GOLM1 UIMC1 SUGT1 MAGOH CBLB LMBRD1 ARL8B PPP6C MRPS22 IARS2 MRPL3 CCNDBP1 SCRN1 NDUFA8 STEAP1 NDUFB3 CHD1 SF3A3 ADGRL2 PCNA MAP2K1 NAP1L1 KCNJ8 GSE1 NDFIP1 ITSN1 PPHLN1 RMDN3 CNOT1 SDF2 GART MAP3K7 TBC1D15 SACM1L HNRNPH1 FNTA ACO1 DYM UBE2N ANXA7 RHOU ANKRD37 NFIA GOLGA5 NSUN2 TM2D1 RPL37A TOR1AIP1 SLC31A1 ZBED5 SETBP1 SMARCA2 FOXJ3 SERPINB1 GMPS WSB1 ALDH1L2 HSPD1 CAMSAP2 TOMM70 PSMA6 PURB PELO NUP107 UBLCP1 CITED2 RNF130 TDG GPBP1 SMARCE1 PSMD1 CAT SEC31A DERL1 OSBPL10 TOB1 WDR41 HTATSF1 GOLGB1
Column: 41467_2020_18817_MOESM3_ESM.xlsx-L3_gray-Unnamed_2
Caption: gene modules, each consisting of highly correlated module membership genes, were identified (Supplementary Data **1**)  Supplementary Data 1

Genes (362): MCUB FKBP14 ELOC CEBPG ROCK2 KIAA1217 VWA5A RAPGEF6 SOCS2 SRBD1 TNFAIP3 UPF3A EXOSC8 EEF1AKMT1 HSF2 YWHAG DDX18 UGCG CDO1 PTRH2 SLMAP CAPRIN1 TENT4A NUP133 CPOX GGNBP2 SVIL BNIP2 GLE1 SORT1 CDC37L1 RICTOR TLCD3A ARFGEF1 ZNF621 THOC1 RBM34 RPL37 TANK VMP1 SNX2 LARP1B NOAZFP DCAF6 TANC1 FNBP1L GLT8D1 ACOT13 ANKMY2 NOX4 ARHGEF10 CWC27 MRPS18C SLC2A10 UBAP2L HAT1 NSMCE4A MTIF3 RAF1 LRRC8D NIT2 RHOT1 FBXO8 JMJD1C GFM1 MED4 ADNP2 MTIF2 TBK1 SERINC3 FADS1 N4BP2L2 FAM120AOS RNF144B OTUD4 ANAPC4 ELOVL5 PHAX GSTM3 CCDC6 FAM120B NRIP1 CCAR1 TMED5 ARSD FNBP4 ZNF25 MITD1 XPR1 VHL NOL8 PLCL2 DCBLD2 LEPROTL1 GSTA4 ERGIC2 ELL2 WSB2 SLC1A3 PPP2R5A IFNAR1 MKKS MCFD2 NAP1L3 UBE2F DYNC2I1 CHFR INTS8 VMA22 IKBIP PRDM4 VIRMA GPR137B THAP12 ZNF84 E2F3 ZZZ3 SDAD1 RABGEF1 STT3B WASL AP4B1 FHIP2A SAV1 EPM2AIP1 SMAD4 RASA1 RNF20 DYRK4 CMAS MPC1 BMPR2 RUNX1 SUB1 IL1R1 MRPS28 RAD23B CTSO SLC30A5 SIX4 PDHX NMI SMG1 CD164 CLASP1 KIFBP SEC61A1 EP400 POLR2B WDR12 GOLPH3L CDKN1B SNRK MLKL MPHOSPH10 CSTF3 PWP1 RB1CC1 JUN PDCD2 PSMG1 KCTD20 PSIP1 RNF19A BMI1 STRN3 NOL11 SCOC ELOVL4 RBL2 MBNL2 PSMD6 SEC24D ME2 TWIST1 ASH2L SRP68 SIN3A CYP2R1 ALKBH3 KPNA4 FAM107B KANK1 KNTC1 MRPS30 NUCLEOLIN OSBPL1A NCOA3 TM9SF3 SRP19 SERINC1 CCT6A TES NUCKS1 PPFIA1 CSE1L PPP2R5E CNKSR3 ETS2 GET1 ARV1 INPP1 DDX55 UBE4B PTN RABEP1 COL14A1 SH3KBP1 UBAP1 ACP1 STARD3NL PARP9 MTPN BBS4 ACSL4 BFAR ORMDL1 CUL1 HEATR1 MIS12 MRPS10 RTN3 PTGR1 MTFR1 GPN1 POP4 PCMTD1 WIPI1 YEATS2 FBXO21 TMED4 EXT1 ZNF217 DMTF1 ZNF106 JPH1 PPP6R3 DUSP11 UQCRH KDM3B EPHX2 ASNSD1 DCTN4 KBTBD11 HNRNPH3 ETV6 ZEB2 IL17D INPP5A ZNF569 RPP40 TUSC3 PHACTR2 ADPGK ZNF207 TNPO1 TYMS CCDC117 LZTFL1 USP3 NUP88 GMFB CTNNAL1 ATG14 DHX15 TOPBP1 GPR15 NCOA7 MECOM VPS26C UBE3A SLC38A6 PIAS1 TRIM2 ANKRD13A SPAG16 ACSL1 SDHD UBR5 CPSF3 MED28 TERF1 BTAF1 ATF6 CEPT1 UGGT2 MKRN2 H2BC21 FBXO34 CKAP5 MFAP1 SNX27 CMTM8 TRIP12 CHIC2 TPX2 FBXO11 PAIP2 KIFAP3 CEP192 CCNB2 DHRS7B PDIA6 POLR3C SH3D19 RAN SLC35E3 RNASEH1 BMP4 NUDT21 AHCTF1 RAB22A TAF7 NIPA2 ZNF529 KARS1 FAM174A VPS36 UBAC2 NACA IFT52 SH3YL1 ADD3 NPNT INTS4 MTR UPF2 RRAGD ATRN MYO1B FAM20B PDE5A UCHL3 ABHD10 MYO9A EDEM1 SSBP2 ITFG1 EBF1 NDUFAF1 TPD52L1 KLHL42 MBNL1 SYAP1 CNOT10 CHN1 ITGBL1 HK2 GALNT1 PPP1R2 KDM2B RBM17 TBX15 CDV3 SLC36A1 XPC RAP2C NFX1 ETF1 NSMAF TRAFD1 ELP3
Column: 41467_2020_18817_MOESM3_ESM.xlsx-L3_gray-Unnamed_3
Caption: gene modules, each consisting of highly correlated module membership genes, were identified (Supplementary Data **1**)  Supplementary Data 1

Genes (340): DTWD1 ADHFE1 KPNA1 HMG20A ASB3 TBPL1 EPS8 HRH1 OMA1 CISD1 ANKRD46 ERLIN2 PPP3CA ZNF573 CDCA4 RAP1B YIPF4 DAP3 BLMH RAP1GDS1 IPO11 FKBP9 SLC35A3 GEMIN6 PPP1R12A DERL2 ZBTB43 TTC27 ARFIP1 BLOC1S6 SPTY2D1 KHDRBS1 MALT1 SCO1 PPP1R21 MTOR ARL4C TMEM165 EIF2S1 RPRD1A XRN2 DELE1 FOXF2 ANKHD1 CCDC59 PARVA HABP4 TMEM39A SP110 RALBP1 PTPN4 NUP42 NKIRAS1 RNF103 KLF10 CYP4V2 CASK MTPAP TTC19 NCOA1 CDC40 PPP3CC RANBP9 NBN ZNF770 SHQ1 MTX2 BCKDHB LBR PPFIBP1 SNCA BRD8 CGRRF1 COG3 GRB2 TLK1 MED30 BHLHE41 ASXL2 OAT ARPP19 FZD1 ATXN1 TRAPPC8 TMEM100 CHD4 MTA3 NPHP3 LAYN MEX3C CTCF FUNDC1 TIMM9 RAB6A TXNL1 RAB2A PLSCR1 PRORP LONP2 FAM117B UST IPO8 ABCB7 HSPBAP1 ORC5 CCDC28A HELZ MAGEH1 PRPSAP2 SELENOT LRRN2 NUP160 TIPRL CBX3 WDR19 TMEM50A UQCRB OCRL KLC1 PDCL3 DDX10 ARMCX1 CYP51A1 DCUN1D3 PRPF4 CPT2 DENND10 NECTIN3 PKD2 TFB2M MRPL45 ANAPC1 TRIM9 GSPT2 SIAE CDK13 TBC1D9 ZNF559 BTBD3 PTPRK CSRNP2 IDH1 SETDB2 METAP1 ZNF33B MTSS1 WDR33 PLPP5 CEP95 ZDHHC3 RBM3 WDR48 B3GLCT SETMAR SPAG9 SP1 RBMS2 CAP2 PDE7B YTHDF1 AHI1 ADAMTS6 VCF2 AGA BECN1 ANKRD10 CDC123 SMNDC1 RFWD3 POLR3B SUSD6 PLRG1 MTERF3 POLB KHDC4 PAK1IP1 PITRM1 IRX2 CLIC4 CRADD LEO1 NIPSNAP2 SOX7 TPBG CCDC43 RNF13 ZNF562 KCTD9 BAG4 CD58 SFPQ LANCL2 PUM2 MOAP1 DIAPH2 ZNF532 MAP2K4 EBAG9 TCF12 SRSF3 KMT5B ARMC1 SYNJ2 ALDH6A1 RTN4RL1 API5 SIRT1 CCDC34 UBE4A PARN PAK1 SPAG5 ELF2 SSH2 HERPUD2 UBP1 RBM15 PDSS2 SUPT4H1 ZNF791 PAK2 ZNF281 SEC63 SNIP1 UBE3C ASCC3 CEP350 GSK3B PKP4 SRI DDIT4L COG2 TPM4 SLC22A5 FN3KRP ZFAND3 BRD7 GINS3 POLR3F PNO1 AP3M2 SIAH1 HBP1 NUP155 MRPL50 FBXO33 MTREX STRADB SPRED2 SRSF11 ACAT2 CRY1 SNX14 SNW1 SCCPDH TP53RK EXOSC10 DR1 RFC5 SRXN1 MRPL46 BUB1 NCOA6 IWS1 SLC35B3 CNOT7 MSL3 STAT5B RNF170 IDH3A FBXO38 CHD1L C5 PPID TCFL5 EEF1AKMT3 MOB4 UBE2T SEC62 PTPRG PCF11 REEP1 GTF2B MRFAP1L1 ASB8 CHMP4B EEF1E1 TRIP11 KRAS MSMO1 ZMYND11 GTF3C3 CHCHD4 TICAM2 USP7 AQR PGM3 CFAP36 GOLIM4 PTGR3 CHCHD3 UBR2 LARP4B RECK PAPPA RASSF2 VEGFA TBC1D14 WDR70 ZNF7 DROSHA RAB21 ATP2A2 ATG12 CIAO1 PRTFDC1 EXT2 AP4E1 COX15 CCL8 NID2 TRIT1 PTS SMPDL3A CUL4A ZFAND1 IBTK GPC6 MED29 PDCD7 ALCAM TWSG1 KCNS3 CRBN PCDHB4 VCPIP1 NAB1 CYB5D1 KIF13B ADNP
Column: 41467_2020_18817_MOESM3_ESM.xlsx-L3_gray-Unnamed_4
Caption: gene modules, each consisting of highly correlated module membership genes, were identified (Supplementary Data **1**)  Supplementary Data 1

Genes (354): SETD2 SAMD9L EMC1 FANCL SMYD2 CNOT6 PAWR PHLPP1 CDS2 TIGD7 USP47 SPDL1 ZNF343 VTI1B ALAD VPS54 ATM GCLC ARMCX4 WWC1 SUPV3L1 NUP54 GOSR1 BTD GPRASP3 PRKX SNAP23 GPBP1L1 GPAT3 DSCC1 ARIH1 TPRKB NAA16 TIAL1 FIG4 STX12 SLC40A1 NSUN4 FBXL2 CPEB4 PUDP AP1G1 BRWD1 BBS9 CUTC HTATIP2 GNPDA2 NUDT11 ATF2 PTX3 DISP1 ISCA1 EFS PPM1K SLC49A4 QSOX2 CENATAC NR2C1 TXNDC11 UBE2K SEC22C MERTK ABRAXAS2 TAF5L ZNF613 ENTPD4 CBR1 PIGW CCDC91 COPS2 AMMECR1L TRIAP1 FECH MRPS35 TNRC6B SENP2 APP CDK2 RDH10 ZC3H8 MARK3 TEX2 PTPN14 ZNF544 ZNF134 CCNH CPAP HMGB3 PEX19 INTS2 WBP4 ATG3 SPA17 RHPN2 DHFR2 JARID2 LYPLAL1 SHLD2 TBC1D20 CDKN3 XPO4 TTC32 TEX10 MINPP1 TMEM38B FBXW11 DCAF5 PAN3 ACOT4 WDR27 IPO7 LRP4 TRIP4 CNFN ATG4A STAMBPL1 CADPS2 POP5 ZSCAN9 ERMP1 MRM2 NME7 RAVER2 MXD1 TM7SF3 WNK1 IFIH1 AXIN2 RNASEH2B GMCL1 KYAT3 AUH EXD2 ZNF10 MMP14 ANGEL2 HEATR5B STARD13 GNRH1 FUT4 MBTPS1 RAB23 SLC30A1 PTTG1 TTF2 FBXL7 KCTD18 AFMID GDE1 BEX1 HSCB EIF5 TOR1B RSBN1L YME1L1 FBXO32 PIGF NIPA1 GCH1 SKP2 KANSL1 ZNF280D ZNF800 B4GALT5 AEBP2 DSN1 USP16 ALDH3A2 PSTPIP2 PLPP3 NMT2 RLF FBXO5 MPHOSPH8 HDGFL3 SYT11 TSFM HBEGF EID2 RAD21 PDE6D LYPLA1 SLC2A1 BTN2A1 AFG3L2 MSANTD4 ZNF766 KIF5B SFXN1 CNOT8 MRPL44 MTMR9 APOO RWDD2A PHF3 TXNRD1 PCCA ZNF410 HNRNPLL CRK BICRAL ZXDB MTMR4 ODF2L SLC23A2 RC3H2 SP3 CILK1 MRPS23 DDHD2 LYST AGK ZNF256 NARS2 CIT SLC25A12 VKORC1L1 PLCB1 XIAP SELENOI FYCO1 SMARCAL1 RTCA ZSCAN21 TARDBP ZBED4 RBM7 CCSER2 SLC25A4 TMEM11 CDKN2AIP MAK16 HMBOX1 EIF2B1 PSME3IP1 ATMIN LGALSL BLOC1S5 COX20 TFAM SNX30 C1RL IRAG2 KIF21A HAUS1 KDM3A UBA6 ZSCAN32 ARHGAP32 ZNF558 MMP2 TSEN2 PRR4 TIMELESS GRPEL1 SLC35D1 ALS2 CD302 MTFMT ZDHHC6 PODXL NDUFAF7 DNAAF11 STXBP6 SMARCA1 CNOT4 SF3A1 SNTB1 SCAF8 PHKB RAB40B DUT TRIM23 ABL2 OSMR ITPR1 TAF12 KCNAB1 KRCC1 RAI2 ZFYVE26 PNPLA8 RNASEL TRIM24 DSTYK MRPS9 LETMD1 BCAR3 LIG3 ZNF177 SEPHS1 VCF1 ZBTB21 SLFN12 INTS12 RNF11 AKAP8 ZNF438 WDR20 UFL1 UTP3 TRO MRPS31 CDKN2D DENND2C BTBD1 TRIM38 BBS2 MCU SEPHS2 MRPS25 SLC35D2 SLBP NDUFC1 SNAPC3 LRCH2 MTF2 GALNT10 KDSR AASDH KLHL8 ZBTB14 SEMA5A BCAP29 NSMCE2 GIGYF2 MIX23 COPS8 PTP4A1 TTC1 PIP4P2 RPF1 EIF2AK3 ING1 ZNF318 KIF23 EFNB3 PAPLN TP53BP1 KLHL20 ATL1 SCHIP1 PEX7 EGFR PDZRN3 GLYR1 SPAST FBXL20 KIF1B MOSPD2 ZNF75A MLLT10 ZNF415 LRRC37B
Column: 41467_2020_18817_MOESM3_ESM.xlsx-L3_gray-Unnamed_5
Caption: gene modules, each consisting of highly correlated module membership genes, were identified (Supplementary Data **1**)  Supplementary Data 1

Genes (326): EMC2 SLC37A3 MTCH2 GOLGA1 RNF128 TUB MAP3K5 GTSF1 ZKSCAN4 ZNF510 GPAM KATNAL1 ZKSCAN2 MECP2 POP1 ABHD6 MFSD8 ZKSCAN1 LSM6 SLC71A1 YAF2 RNF4 RBBP9 SEH1L TBC1D31 TFCP2 ACYP1 ADSS2 PABIR1 FGFR1OP2 RIOK1 WIPF2 KLHL18 PDPK1 PIK3R1 BAZ1B PIGG NSMCE3 IRAK2 AMPH TMLHE NCEH1 HSPA4 GTF2H1 ZNF627 RGMB TYW3 RASAL2 AIG1 COG5 CENPU TUBGCP3 BNIP1 CCDC90B ARSG MED13L ARSB NIPAL3 TOB2 AGTPBP1 CCT5 PTPDC1 PDS5A BTBD7 TBC1D8 GAREM1 NKRF ERN1 NAV2 BLZF1 ARHGAP19 ZBTB2 ZNF792 ZNF175 WDR37 PSMD5 NIPSNAP3A LYAR ZNF564 ZNF616 PSPC1 HSDL1 SPATS2 KIAA1328 ERICH1 RBM26 CSTF2T MAGEF1 RABGAP1L ZNF519 BTRC TTF1 SMC1A WDR44 OSGIN2 STX3 ATP9B CHD6 TLK2 CFAP263 CAMSAP1 EPS15 SOS2 DCP1B DOCK9 LRIG2 KIF3B IFT70A GPATCH1 PHLDB2 LIMS1 SLC22A15 TMEM26 AKTIP IFT38 LRRC57 PALS1 TSC1 MAPKAPK5 SCAPER REP15 CBL PCDH7 RCSD1 PPP4R2 ARHGEF12 NAPB REV3L RMDN1 EME1 EP300 MED14 TTC9C RBKS RFC1 FAIM CYCS SIRT5 WDR91 BIVM AKAP12 PIK3C3 CRIM1 CEP41 MAP6 ZMYM4 IL20RB ADK SPART ETV3 ZSCAN31 ARMC9 HYCC2 KCNMB4 UVSSA RIMKLB RBM28 MRTFB MEF2A FOXM1 HERC4 ATP6V1C1 RALGAPA1 RUFY1 MRPL35 RSPH3 FAM76A DYNC2LI1 KBTBD8 SIT1 EXOC2 SMC6 KIAA0753 LIN54 YTHDC2 MOSPD1 NOL10 DHX9 ZNF248 CEP70 BAG5 MATN1 ADAM17 DCAF1 CDK12 ZDHHC23 IMMP2L SLC4A1AP NAA35 PRKCI RBMS1 ZKSCAN7 CWC25 PIAS2 RNF175 ZNF426 TFB1M PPM1D TBP RNF138 TARS3 TUBD1 MSI2 IDI1 RNF141 ZNF576 ATXN10 ELOVL6 ENTPD7 NCOR1 ADAM9 METTL15 ZNF140 ZNF18 PEX3 ZNF565 ZNF234 STAM2 TRIM32 FBXO3 MRPL47 CLP1 SETD4 NFATC3 SQLE CENPQ EGLN1 ADAM10 TSPAN15 ATP11B ZNF366 H3C4 ERMAP CAPN2 AADAT SSH1 UTP11 CBLL1 TXNL4B KLHL12 PTPN3 KIF14 HOXD1 BRD1 HECTD2 MAPKAP1 AIFM1 HMGN5 CDKN2C HERC3 NR3C2 UPRT CCT6B GNPNAT1 NUP153 ZNF789 SPPL3 PSD2 DHTKD1 PITPNA PEX13 NSUN6 OTULINL USP15 RFXAP MPDZ NEK11 HECA CCDC47 AFG2B ULBP2 ZMYND12 PIP5K1A CYRIB TSPAN12 ANAPC7 LSG1 LGALS4 ZNF471 PUS3 LRPPRC IFT56 TEKT3 TGFBR1 ATP7B PRKCQ ABCC4 FMO4 ZFP14 NVL DNAJC12 LIN7C LRRC1 UBE2Q1 UTP14A TAF5 GTPBP8 SEC14L1 COQ7 LIF ADH5 ZNF224 ZNF470 PICALM DCLRE1A FCGBP SNRPD3 LGI2 TYW1 KMT2A DENND1A MAN2A2 STX7 RPS6KC1 POLD3 LRRC3 ERP44 VPS37A SGCB IFIT5 SPTBN1 NEDD4L PFN4 FAM234B ZNF211 NSRP1
Column: 41467_2020_18817_MOESM3_ESM.xlsx-L3_gray-Unnamed_6
Caption: gene modules, each consisting of highly correlated module membership genes, were identified (Supplementary Data **1**)  Supplementary Data 1

Paper: PMC7538956 (part 3 of 3)
